Paper: PMC4365034
Source: Rummagene, which extracts columns of genes from supplementary tables. Genes are given as human symbols even where the study used another organism, and not in the table's order.

Column: embj0034-0653-sd2.xlsx-Mass_Spec_Identified_Peptides-Gene_Symbol
Caption: (Fig1B). Proteins pulled down by WT GST-RRM2 were identified by mass spectrometry (Fig1C and **Supplementary Table S1**)
Genes (13): CCAR1, DDX3X, PTBP1, HNRNPH1, WDR33, HNRNPM, RUVBL2, DDX17, RBMX, MATR3, RUVBL1, SUGP2, RAVER1

Column: embj0034-0653-sd4.xlsx-Sheet1-Ensembl_Gene_ID
Caption: changes in splicing were predicted by ASPIRE using a threshold of |dIrank| > 1 (**Supplementary Table S3**)
Genes (532): BLK, KRT23, HPS5, PDE4DIP, PTGES3L-AARSD1, CEP44, C2CD2, DCAF6, SPATS2, FYTTD1, GNPAT, CYP19A1, SYTL4, SYTL1, KDM2B, ATP6V0A4, BAX, TAF6, ZNF772, ENTPD1, PLCH1, EXD2, MANEA, TMEM44, CHID1, AHCYL2, INTU, NDUFV3, MPST, ZCWPW1, SLAMF1, RXYLT1, USP53, IRAG2, MND1, USP15, SPINT2, HDAC8, ZBTB20, ETNK2, NUDT2, ISOC1, NTRK2, LRRC8B, BOD1L1, TPD52, CLCN5, THUMPD2, ZNF875, SPIN1, VWA5A, MYBPC1, MVK, MICB, ZMYND8, ADARB1, DCLRE1C, GALNT6, SLC30A8, SLC4A1, MICAL2, BPTF, GPM6A, NEK7, DNASE1L3, CIAO3, GRHL3, SCFD1, ZNF761, ATAT1, HID1, GPATCH4, EPHA6, SNRNP70, MTMR1, DIPK1A, GNE, DDX60L, WFDC2, ZFYVE9, PYM1, FAS, N4BP2L1, GLP2R, SLC8A1, TDRD3, CDK19, CEP128, DDAH1, TMEM38B, IL4I1, DGUOK, NIPA1, GNGT1, STK26, TAMM41, PDE5A, UBE2K, TLR1, CCDC92, TRAPPC6A, GUSB, CAMTA2, PTBP2, SLC22A23, FKBP11, S100A12, ABHD2, PNPLA8, KIR2DL1, TMEM25, DCN, WDR45, MSRB3, NUP62CL, TACC2, EPN1, SIAE, CCNJL, FRMD5, ERLIN1, GKAP1, NCAPH2, NET1, CROT, DLG2, TLK2, DENND5B, YAP1, DEPDC1, PCLAF, MYCBP2, GOLIM4, SCLY, ABLIM1, AP3B2, NEU1, IFT122, ZKSCAN5, SLC25A16, NOL3, PTPRD, ZNF395, TRPM6, RSU1, C20orf96, LRRC49, ERLIN2, ZNF415, FAM81A, MX2, MARK4, UQCC6, MACF1, HLA-DMA, PPP1R16A, STK10, LAMP2, LRCH4, OARD1, PI4KB, METTL3, CCDC9B, COPS6, VEPH1, DBN1, ZIC3, HLA-DRA, LSM14B, GYPA, RBBP8, ANAPC16, PTBP3, PREPL, GATM, KYAT3, VRK2, LYPLAL1, NLGN4Y, SDCCAG8, TTI1, PRG2, STXBP6, NR2C2, FOXM1, GCNT7, ADAMTS14, CXADR, UQCC1, ATP6V0A1, SEPTIN2, TRO, PLEKHB2, ST7, TBC1D15, ZDHHC5, ZC3H11A, CYLD, PHPT1, NPAS3, GLCCI1, FBXL4, EPS15L1, SETD5, TTC8, RFX3, MAP4, ALCAM, VPS13A, SRPX2, CD247, CD200, SSBP4, MAPK6, SYPL1, CEP112, RIMS2, GLDC, RPS24, PTPRA, HDAC9, PARPBP, BBX, CAMTA1, SCMH1, KCNQ5, AGAP3, ADAT2, NDEL1, ODF2, TDP1, SEMA4F, PPP6R3, PIAS2, ZNF573, MDGA1, TMEM219, CACNB4, PATZ1, FOXP2, CCM2, COA1, MYO6, PDLIM5, PHACTR4, MSI2, AUH, DCAF8, ARPP21, R3HDM1, CD44, CDK18, NXPE1, GOLGA4, SORBS1, EZH2, SUCO, MFGE8, TPD52L2, PGAP1, ARR3, NFE2L1, PEDS1-UBE2V1, LMO7, ACLY, LGALS8, PPP1R12B, RBFOX1, PEX16, CIMAP3, KRABD5, KY, ZNF26, UNKL, CRLS1, TENT2, NUMA1, NF2, APLP2, DOP1A, ENTPD6, STAM, CD274, FBXO22, ESYT3, C1orf35, CARM1, ADAM9, PRKACB, GUCA1B, ZNF517, RTN3, ABLIM3, GCOM1, KIAA0319L, RP9, OSBPL8, TAFA4, MET, NFASC, AKR1C3, CADM1, KIF1B, TCF12, ITGB1, BCL2L14, RABGEF1, HNMT, RFX8, TP53INP1, ZNF20, WARS1, FASTK, TPM2, NEK1, VRK1, MORF4L2, CRB3, RNF24, CYP4F8, NONO, TMEM161A, KLHL35, SNRPN, KLHL5, ALDH3A1, KYNU, MYL6, MECR, KATNBL1, ACSL3, GUCY1A1, DCUN1D4, LRR1, TNNT3, BCORL1, MIPOL1, MTA1, ARSB, ACAD9, SEH1L, TANC2, ADAM15, TPST2, TANK, DNAJC27, EPS8L1, FGR, PPA1, SPEF2, ZNF107, SP2, RIC8B, WDSUB1, KITLG, POM121, CHAF1A, SHANK2, NRXN3, PDLIM7, FGGY, BTBD9, ZNF484, DDHD1, SSU72, TRPV4, DNASE2B, ATP7B, SAXO4, CCDC25, RNF38, PPIP5K1, ADGRD1, LRRC34, MAPT, ZBTB38, PHF20, TMBIM4, NDUFS2, MOCS2, LOC124903372, CARS1, BANK1, FBLN5, ZFAND4, UBAC1, ABCA8, RUBCN, TTC17, DHRS2, GLT8D2, MICA, STAMBP, SYT17, NEDD9, DNMT3B, HBG2, OLFML3, SERPINE2, PPM1A, RBM27, LMF1, FAM9C, KRABD4, DCLK2, GPNMB, SCG5, LMAN2L, UBE4B, STK4, CRELD1, ECHDC1, ARHGAP28, TARS3, RMP64, SMAP2, CASP3, LTBP3, KAT7, ACIN1, FMNL2, KANK1, RWDD1, TPGS2, SMARCD3, SOBP, MYO1B, ZFYVE27, GYG2, NBEA, FAM13A, ZNF655, CNTRL, MLLT10, CHEK1, KAT6A, ADAD1, CYTIP, LEPR, CEP70, ZNF195, ACOX1, CEP57L1, ZBTB25, TRMT6, SKA3, PRR4, AP3S2, TNIK, MAGED2, AMOTL1, SNX30, IMMP1L, BTN3A1, MORF4L1, ZNF589, COASY, ZNF251, NT5DC1, CABYR, ASCC2, MDM2, GALK2, PIGX, PLEKHA3, CACNB2, CAMKMT, ACTB, SPDL1, GMPR2, CHD1L, SGK3, GHR, DMD, PASK, IL15, ZMYM2, MTF1, TMEM45A, EFCAB11, TBC1D23, ELF4, PAXBP1, TXNRD1, VEZT, RAI2, UCHL3, TM9SF1, BIN3, CYB5R4, UQCRC2, GSTM4, MFAP5, OSBPL6, RBM28, ACOT2, CPSF4, MATR3, FANCL, TBX19, SDC1, NPL, GPRC5B, ICA1, HYDIN, AP2B1, MCFD2, NEK10, CHTOP, MAP4K3, MFN2, SMARCD1, DHX34, RNF217, CTNND1, NSD2, UGT1A6, SPECC1L, SPAG9, PABIR3, GOLGA2, RAPGEF1, ZNF385B, FMNL3, UTY, SPATA6L, ENAH, SLC25A42, SLC12A9, PICALM, IRAK4, PFN2

Column: embj0034-0653-sd4.xlsx-Sheet1-Gene_Symbol
Caption: changes in splicing were predicted by ASPIRE using a threshold of |dIrank| > 1 (**Supplementary Table S3**)
Genes (541): ZNF26, KATNBL1, MARK4, PLEKHB2, NOL3, TDRD3, MYO1B, SLC12A9, CD44, PLCH1, TNIK, GATM, SCLY, FGR, ZNF385B, GCNT7, GUCY1A1, KAT6A, DHX34, ARHGAP28, NFE2L1, PTBP3, DGUOK, ATP7B, TRG, KIAA0319L, PREPL, RBFOX1, MORF4L2, ZNF251, MANEA, DBN1, TRMT6, ADAD1, PPA1, PASK, AP3S2, PPP1R12B, CHAF1A, ZBTB38, TTI1, PFN2, RTN3, MAP4K3, MACF1, PPP6R3, TMEM161A, MCFD2, ARPP21, UQCC6, TENT2, GRHL3, MYL6, MORF4L1, GUCA1B, HYDIN, FAM81A, TPD52, FYTTD1, PEX16, RBBP8, CADM1, PDE5A, GALK2, TPGS2, MICA, PRKACB, INTU, RNF24, SCFD1, FRMD5, HNMT, RABGEF1, TRPM6, ZNF395, NXPE1, ADAM9, SLC25A42, LAMP2, KRT23, CASP3, RUBCN, UCHL3, CAMKMT, UNKL, FAM13A, ISOC1, SYT17, POM121, SHANK2, AP2B1, CHD1L, MTA1, ATAT1, OLFML3, MND1, DNASE1L3, SYTL1, ERLIN1, LRRC34, KRABD5, AMOTL1, FOXP2, TBC1D23, NBEA, RNF38, ARR3, PIGX, MPST, LYPLAL1, C20orf96, SPEF2, SYPL1, ZNF517, ODF2, NEK10, ADGRD1, MFGE8, CD200, ZMYM2, DNMT3B, CCDC7, PNPLA8, ZC3H11A, SUCO, MDGA1, TMEM38B, TNNT3, NPAS3, ABHD2, MFAP5, NEK7, CHEK1, ZNF195, BCL2L14, CHID1, TMBIM4, GNE, CRELD1, ASCC2, PEDS1-UBE2V1, COA1, CACNB2, RSU1, LRRIQ3, ZNF761, ACTB, IFT122, SERPINE2, GALNT6, VWA5A, CACNB4, BTN3A1, PPP1R16A, ACOX1, ZCWPW1, VPS13A, MAPK6, TAFA4, BOD1L1, PARPBP, CEP44, PTBP2, ACLY, SNRNP70, UQCC1, S100A12, BAX, CABYR, ATP6V0A4, ACSL3, THUMPD2, SPAG9, SAXO4, MATR3, TTC8, ALDH3A1, MDM2, DCAF8, TP53INP1, ZKSCAN5, CEP128, STXBP6, DNAJC27, PSG1, CD274, ADARB1, NDEL1, TCF12, KITLG, PDLIM7, HPS5, NDUFV3, CRLS1, ACIN1, NIPA1, RAPGEF1, DDAH1, FGGY, RBM28, RPS24, BCORL1, AGAP3, MX2, CDK19, TPD52L2, DCLK2, NEU1, KYAT3, TMEM25, ZNF655, MOCS2, GKAP1, KDM2B, SCMH1, NONO, ZFAND4, TXNRD1, ICA1, GYG2, CLCN5, MSI2, SELENOP, ZBTB25, TBX19, COPS6, CXADR, IMMP1L, SLC25A16, ZNF772, CEP70, FMNL3, TPST2, LMAN2L, ENTPD6, N4BP2L1, PPM1A, DMD, ABCA8, SSBP4, FOXM1, TANK, LRRC8B, DNASE2B, TARS3, NTRK2, C2CD2, PDLIM5, ABLIM1, MAP4, AHCYL2, ZMYND8, RIC8B, SDC1, SYTL4, MET, CYP4F8, KLHL35, USP53, NCAPH2, CAMTA1, KLHL5, CARS1, NET1, PDE4DIP, USP15, RWDD1, MECR, ARHGAP27, ENAH, EPN1, YAP1, ETNK2, COASY, NLGN4Y, SEH1L, ERLIN2, CRB3, SP2, DIPK1A, BPTF, RP9, SORBS1, SPECC1L, ST7, SMARCD3, DENND5B, SMARCD1, TLR1, MYO6, ENTPD1, BBX, SRPX2, GPM6A, EPS8L1, SEMA4F, EPHA6, VRK2, FANCL, ZIC3, AARSD1, CIAO3, ZFYVE9, ZBTB20, ACAD9, PHACTR4, NRXN3, RAI2, SPATA6L, NF2, CEP112, MLLT10, GMPR2, NSD2, HBG2, NFASC, TLK2, BANK1, OSBPL8, SSU72, TDP1, NEK1, GYPB, GHR, PAXBP1, NBPF8, SOBP, RNF217, FMNL2, HID1, SKA3, SNRPN, UQCRC2, UBE2K, TPM2, LTBP3, KIR2DL1, DCLRE1C, IRAK4, HLA-DMA, CYP19A1, PABIR3, ZNF107, MFN2, FKBP11, PRG2, NBPF9, ECHDC1, DHRS2, GOLGA4, WARS1, TAMM41, PHF20, DCAF6, LEPR, RMP64, PICALM, MAGED2, SIAE, TAF6, STK4, WDSUB1, LSM14B, KANK1, CHTOP, PIAS2, SPIN1, LRR1, SETD5, FBXL4, EPS15L1, FASTK, PRR4, SMAP2, VEPH1, ADAMTS14, BIN3, AUH, PTPRD, GLCCI1, BBIP1, MTMR1, NR2C2, GLT8D2, TBC1D15, PTPRA, ARSB, TTC17, TRPV4, GPRC5B, ZFYVE27, DCUN1D4, MTF1, PPIP5K1, PYM1, KAT7, LRCH4, SPDL1, BTBD9, IRAG2, MICB, PLEKHA3, ADAT2, LMF1, OARD1, WFDC2, HBB, MYBPC1, APLP2, EXD2, SDCCAG8, CTNND1, VEZT, TRO, TANC2, CCM2, GLP2R, NEDD9, WDR45, GOLGA2, PI4KB, DRC8, GLDC, SLC8A1, GNPAT, DLG2, RFX3, KCNQ5, NUMA1, CPSF4, DDHD1, SPATS2, MSRB3, CD247, HLA-DRA, C1orf35, CCDC92, CNTRL, ZNF415, KRABD4, UGT1A6, SGK3, TMEM44, LMO7, DCN, STK3, FBLN5, KY, CYB5R4, SLAMF1, MAPT, NUP62CL, TACC2, TMEM45A, CYTIP, GSTM4, PGAP1, SLC30A8, MIPOL1, ABLIM3, KIF1B, TM9SF1, VRK1, ZNF20, NDUFS2, AP3B2, FAS, BLID, DEPDC1, ELF4, PATZ1, STAMBP, NPL, EFCAB11, UBE4B, SCG5, PCLAF, SLC4A1, ADAM15, CDK18, NT5DC1, AKR1C3, FAM9C, CARM1, LRRC49, ATP6V0A1, KYNU, STK10, RXYLT1, ZNF846, CCDC25, MVK, BLK, IL15, CCNJL, OSBPL6, TMEM219, GPNMB, HDAC8, CEP57L1, CIMAP3, EZH2, SLC22A23, CYLD, R3HDM1, MYCBP2, IL4I1, CROT, RBM27, RIMS2, CCDC9B, PHPT1, ZNF573, METTL3, SNX30, LGALS8, ZDHHC5, ACOT2, GUSB, CAMTA2, STAM, ALCAM, GPATCH4, ESYT3, GNGT1, ZNF589, ANAPC16, PRSS1, HDAC9, DDX60L, GOLIM4, ITGB1, DNHD1, MICAL2, NUDT2, TRAPPC6A, UBAC1, ZNF484, FBXO22, UTY, DOP1A
